Paper: PMC5157708
Gene lists read by software from the paper's tables and supplementary files (Rummagene). Names were converted to human gene symbols, whatever the organism studied; row order is not kept.

Column: main.nxml--Genes
Caption: TGFBR1 and ITGA4 were upregulated. Some of the important immune genes are given in **Table 1**  Fold change (Log2 fold change) of few immune genes in goat and sheepHERC5IFIT3IRF3STAT2IFIT1TLR7TLR4IRF7TLR8TLR3IFIT2IFIT5ISG17ISG20SMAD3SMAD5TGFBR1ITGA4
Genes (17): HERC5, IFIT1, IFIT2, IFIT3, IFIT5, IRF3, IRF7, ISG20, ITGA4, SMAD3, SMAD5, STAT2, TGFBR1, TLR3, TLR4, TLR7, TLR8
